Paper: PMC12063312
Source: Rummagene, which extracts columns of genes from supplementary tables. Genes are given as human symbols even where the study used another organism, and not in the table's order.

Column: 12882_2025_Article_4120.nxml-Table_2-Protein
Genes (12): UMOD PHYHD1 PAK6 SERPINA1 AFM EGF PEPD CTSD KMT2C VDAC1 TF WT1
